Source: Rummagene, which extracts columns of genes from supplementary tables. Genes are given as human symbols even where the study used another organism, and not in the table's order.

Genes (102): AHNAK2, AP5B1, ARVCF, B4GALNT3, BCL9, BCOR, BMP4, BTN2A1, CARD10, CHD6, CHDH, CHST7, CLDN5, COIL, COL27A1, CRK, DENND1A, DHX30, ECM2, EP300, EPB41L2, ERN2, FBXO34, FHIP1B, GCNT3, GOLGA6L10, HNRNPUL2, IGFN1, INSM1, IRS1, JUND, KDM3B, KLHL42, KRT8, LATS2, LIMD1, LMOD1, LOXL2, LRRFIP1, LUZP1, LZTS3, MAP1A, MORC4, MSH6, MTUS1, MUC3A, NOTCH1, NUDT18, PABPC3, PALLD, PALM3, PCDH1, PCNT, PCNX3, PDP2, PELP1, PHLPP1, PLEC, PLXNA1, PRPF38B, PTPRG, RANBP2, RBM12B, SAMD9, SELENOO, SERPINB6, SH3BP4, SHH, SLC35A4, SNAPC4, SPATA13, SRCAP, SYMPK, SYNPO2, TACC2, TENT5A, THRAP3, TMC5, TMEM51, TMT1A, TNS2, TRIM33, TRIM41, TRIOBP, TSPYL2, TSSC4, TUBB4B, USP20, USP35, VEGFA, VHL, VIM, ZHX3, ZNF142, ZNF383, ZNF445, ZNF516, ZNF552, ZNF579, ZNF598, ZNF616, ZNF746
Column: mmc2.xlsx-Table_S3-Table_S3_Multivariate_Cox_regression_of_gastric_cancer_tissue-specific_exitrons

Genes (393): ACIN1, AGGF1, ALYREF, AQR, ARGLU1, BAG2, BCAS1, BCAS2, BUB3, BUD13, BUD31, C1QBP, C9orf78, CACTIN, CCAR1, CCAR2, CCDC12, CCNQ, CD2BP2, CDC40, CDC5L, CDK10, CDK11A, CDK12, CELF1, CELF2, CELF3, CELF6, CFAP20, CHERP, CIRBP, CLASRP, CLK1, CLK2, CLK3, CLK4, CLNS1A, CPSF6, CRNKL1, CTNNBL1, CWC15, CWC22, CWC25, CWC27, DAZAP1, DDX1, DDX17, DDX18, DDX19A, DDX19B, DDX20, DDX21, DDX23, DDX27, DDX39A, DDX39B, DDX3X, DDX41, DDX42, DDX46, DDX5, DDX50, DDX6, DHX15, DHX16, DHX30, DHX34, DHX35, DHX36, DHX38, DHX40, DHX57, DHX8, DHX9, DNAJC6, DNAJC8, EEF1A1, EFTUD2, EIF2S2, EIF3A, EIF4A3, ELAVL1, ELAVL3, ESRP1, ESRP2, ESS2, FAM32A, FAM50A, FAM50B, FMR1, FRA10AC1, FRG1, FUBP1, FUBP3, FUS, GEMIN2, GEMIN5, GPATCH1, GPATCH11, GPATCH3, GPATCH8, GPKOW, GRSF1, HNRNPA0, HNRNPA1, HNRNPA2B1, HNRNPA3, HNRNPAB, HNRNPC, HNRNPD, HNRNPDL, HNRNPF, HNRNPH1, HNRNPH2, HNRNPH3, HNRNPK, HNRNPL, HNRNPLL, HNRNPM, HNRNPR, HNRNPU, HNRNPUL1, HNRNPUL2, HSPA1A, HSPA1B, HSPA5, HSPA8, HSPB1, HTATSF1, IGF2BP3, IK, ILF2, ILF3, INTS1, INTS3, INTS4, INTS5, INTS6, INTS6L, INTS7, ISY1, JUP, KHDRBS1, KHDRBS3, KHSRP, KIN, LENG1, LSM1, LSM10, LSM2, LSM3, LSM4, LSM5, LSM6, LSM7, LSM8, LUC7L, LUC7L2, LUC7L3, MAGOH, MATR3, MBNL1, MBNL2, MBNL3, MFAP1, MFSD11, MOV10, MSI1, MSI2, MTREX, MYEF2, NAA38, NCBP1, NCBP2, NCBP3, NELFE, NKAP, NONO, NOSIP, NOVA1, NOVA2, NRIP2, NSRP1, NUDT21, NUMA1, PABPC1, PAXBP1, PCBP1, PCBP2, PCBP3, PCBP4, PDCD7, PHF5A, PLRG1, PNN, PPIE, PPIG, PPIH, PPIL1, PPIL2, PPIL3, PPIL4, PPM1G, PPP1CA, PPP1R8, PPWD1, PQBP1, PRCC, PRMT5, PRP4K, PRPF18, PRPF19, PRPF3, PRPF31, PRPF38A, PRPF38B, PRPF39, PRPF4, PRPF40A, PRPF40B, PRPF6, PRPF8, PSEN1, PSIP1, PTBP1, PTBP2, PTBP3, PUF60, QKI, RACK1, RALY, RAVER1, RAVER2, RBBP6, RBFOX2, RBM10, RBM14, RBM15, RBM15B, RBM17, RBM22, RBM23, RBM25, RBM26, RBM27, RBM3, RBM39, RBM4, RBM42, RBM45, RBM47, RBM4B, RBM5, RBM7, RBM8A, RBMS1, RBMX, RBMX2, RBMXL1, RBMXL2, RNF113A, RNF20, RNF213, RNF34, RNF40, RNPC3, RNPS1, SAP18, SAP30BP, SART1, SDE2, SEC31B, SF1, SF3A1, SF3A2, SF3A3, SF3B1, SF3B2, SF3B3, SF3B4, SF3B5, SF3B6, SFPQ, SLU7, SMN1, SMNDC1, SMU1, SNIP1, SNRNP200, SNRNP25, SNRNP27, SNRNP35, SNRNP40, SNRNP48, SNRNP70, SNRPA, SNRPA1, SNRPB, SNRPB2, SNRPC, SNRPD1, SNRPD2, SNRPD3, SNRPE, SNRPF, SNRPG, SNRPN, SNU13, SNURF, SNW1, SPEN, SREK1, SRPK1, SRPK2, SRPK3, SRRM1, SRRM2, SRRT, SRSF1, SRSF10, SRSF11, SRSF2, SRSF3, SRSF4, SRSF5, SRSF6, SRSF7, SRSF8, SRSF9, SSB, STEEP1, SUGP1, SYF2, SYNCRIP, TAF15, TARDBP, TCERG1, TFIP11, THOC1, THOC2, THOC3, THOC5, THOC6, THOC7, THRAP3, TIA1, TIAL1, TNPO1, TOE1, TOP1MT, TOPORS, TRA2A, TRA2B, TRIM24, TRIR, TTC14, TXNL4A, U2AF1, U2AF1L4, U2AF2, U2SURP, UBL5, USP39, VIRMA, WBP11, WBP4, WDR77, WDR83, WTAP, XAB2, YBX1, YBX3, YJU2, YJU2B, ZBTB35, ZC3H11A, ZC3H13, ZC3H18, ZC3H4, ZC3HAV1, ZCCHC10, ZCCHC8, ZCRB1, ZFR, ZMAT2, ZMAT5, ZMYM3, ZNF207, ZNF326, ZNF346, ZNF830, ZRANB2, ZRSR2
Column: mmc2.xlsx-Table_S4-Unnamed_3

Genes (170): AEBP1, AGTPBP1, AHNAK, AHNAK2, AMER1, ANO8, ANO9, APOBR, APOE, ARHGAP30, BCL9L, C1QTNF2, CABLES1, CALR, CAMSAP2, CCDC71, CD163L1, CD28, CEP192, CGREF1, CIZ1, CNOT12, COL1A1, COL3A1, CRYBG2, CSTF2T, CUL9, CXCR3, DCHS1, DDX21, DDX51, DHX9, EEF1A1, EID2, EIF3A, ELN, EOMES, EWSR1, FAM120B, FBLN2, FBXL14, FOXA3, FOXO4, FPR1, FRS3, GPBAR1, HNRNPA0, HOXD8, IGFN1, IL17RB, ITGB2, IWS1, KIAA1614, KIAA2013, KIF14, KIF1C, KIF3B, KLHDC7A, KRT8, LPAR4, LRRC8C, LSR, MAGED1, MAGED2, MAP3K6, MB21D2, MDC1, MICALL2, MMP9, MOGS, MUC17, MUC3A, MUC4, MUC5AC, MUC6, MYO15B, NCOA3, NEFH, NFAT5, NFRKB, NHSL3, NKTR, NOD1, NPIPB11, NPIPB13, NPIPB15, NPIPB2, NPIPB3, NPIPB6, NR1D1, NR2F1, NSUN5, NXPH4, PAQR4, PARP10, PIK3C2G, PIKFYVE, PKD1, PKD1L3, PLIN4, POLQ, PPIP5K1, PPP1R10, PPP1R15B, PRAG1, PRMT2IP, PRMT5, PRPF39, PRX, PSMC3, PTCH2, RECQL4, RELL2, REST, REXO1, RHOG, RNF214, RNF40, RPRD2, RRBP1, RRS1, SEC16A, SELPLG, SETDB2, SHANK3, SIGLEC1, SNX33, SON, SPEN, SPRR1B, SPRR3, SRGN, SRRD, SRRM2, ST6GALNAC4, STARD9, SYNGAP1, TAF15, TAF4, TBCCD1, TGOLN2, TMEM171, TMEM98, TROAP, UBB, UBC, URB2, USP54, VPS18, VRK3, YTHDC2, ZBTB18, ZER1, ZFP36L1, ZFP62, ZMYM1, ZNF133, ZNF234, ZNF267, ZNF513, ZNF561, ZNF564, ZNF57, ZNF616, ZNF701, ZNF71, ZNF823, ZNF83, ZNF875, ZSWIM8
Column: mmc2.xlsx-Table_S4-Unnamed_4

Genes (163): AGGF1, ALYREF, AQR, ARGLU1, BCAS1, BUD13, CACTIN, CELF1, CELF2, CFAP20, CHERP, CIRBP, CLK1, CLK3, CLK4, CLNS1A, CWC22, DDX1, DDX17, DDX20, DDX23, DDX27, DDX41, DDX5, DDX50, DDX6, DHX15, DHX16, DHX36, DHX38, DHX57, EFTUD2, EIF3A, EIF4A3, ELAVL1, ESRP1, FMR1, FUBP1, GEMIN2, GEMIN5, HNRNPA0, HNRNPA1, HNRNPA3, HNRNPAB, HNRNPC, HNRNPD, HNRNPDL, HNRNPF, HNRNPH1, HNRNPH3, HNRNPK, HNRNPL, HNRNPM, HNRNPUL2, HSPA5, ILF2, INTS4, INTS5, INTS6L, INTS7, JUP, LSM10, LSM5, LSM6, LSM8, LUC7L2, LUC7L3, MBNL1, MBNL3, MFAP1, NCBP1, NONO, NRIP2, NSRP1, NUDT21, PABPC1, PAXBP1, PCBP1, PCBP4, PDCD7, PLRG1, PPIE, PPIL1, PPIL2, PPIL3, PPM1G, PPWD1, PQBP1, PRCC, PRPF18, PRPF39, PSEN1, PSIP1, PTBP1, PTBP2, PUF60, RBBP6, RBFOX2, RBM15B, RBM17, RBM22, RBM25, RBM26, RBM27, RBM4, RBM47, RBM5, RBMX2, RBMXL1, RNF34, RNF40, SAP18, SDE2, SEC31B, SF3B1, SF3B2, SF3B3, SLU7, SMU1, SNIP1, SNRNP200, SNRNP40, SNRNP70, SNRPC, SNRPD1, SNRPD3, SNRPN, SNU13, SNW1, SREK1, SRPK1, SRPK2, SRSF10, SRSF11, SRSF3, SRSF5, SRSF6, SRSF8, SRSF9, TCERG1, TFIP11, THOC1, THOC3, TIA1, TIAL1, TNPO1, TOE1, TRA2A, TTC14, TXNL4A, U2AF1L4, U2AF2, USP39, VIRMA, WBP11, WBP4, ZC3H13, ZC3H18, ZC3HAV1, ZCCHC10, ZCCHC8, ZMYM3, ZRANB2
Column: mmc2.xlsx-Table_S5-Table_S5_Expression-based_exitron_splicing_regulators_of_putative_gastric_cancer_driver_genes

Genes (10): AMER1, BCL9L, COL1A1, COL3A1, ELN, EOMES, MB21D2, MUC4, POLQ, ZNF234
Column: mmc2.xlsx-Table_S5-Unnamed_1

Genes (26): ARGLU1, CDC40, DDX27, DHX16, DHX30, DHX57, ESRP1, GPATCH8, IK, ILF3, NUMA1, PCBP1, PRPF3, PRPF38B, RBM27, RBM39, RNF20, SART1, SF3A2, SNRNP35, SSB, SUGP1, TAF15, ZCRB1, ZNF207, ZNF326
Column: mmc2.xlsx-Table_S6-Table_S6_Mutation-based_exitron_splicing_regulators_of_putative_gastric_cancer_driver_genes

Genes (8): AMER1, BCL9L, COL1A1, ELN, EOMES, MB21D2, MUC4, POLQ
Column: mmc2.xlsx-Table_S6-Unnamed_1

Paper: PMC9494173 (part 2 of 2)
